Paper: PMC6815957 (part 5 of 6)
Source: Rummagene, which extracts columns of genes from supplementary tables. Genes are given as human symbols even where the study used another organism, and not in the table's order.

Column: thnov09p6856s2.xlsx-Table_S14-Unnamed_215
Caption: Supplementary tables  Click here for additional data file
Genes (936): A2M A2ML1 AAAS AACS ABCB9 ABCC9 ABCD2 ABTB3 ACACB ACAD10 ACADS ACKR5 ACRBP ACSM4 ACSS3 ACTR6 ACVR1B ACVRL1 ADAMTS20 ADCY6 ADGRD1 AEBP2 AGAP2 AICDA ALDH1L2 ALDH2 ALG10 ALG10B ALKBH2 ALX1 AMDHD1 AMHR2 AMIGO2 AMN1 ANAPC5 ANAPC7 ANKRD13A ANKRD33 ANKRD52 ANKS1B ANO2 ANO4 ANO6 ANP32D APAF1 APOBEC1 APOF APOLD1 APPL2 AQP2 AQP5 AQP6 ARF3 ARHGAP9 ARHGDIB ARHGEF25 ARID2 ARL1 ARL6IP4 ARPC3 ART4 ASB8 ASCL1 ASCL4 ASIC1 ATF1 ATF7 ATF7IP ATG101 ATN1 ATP23 ATP2A2 ATP2B1 ATP5F1B ATP5MC2 ATP6V0A2 ATXN2 ATXN7L3B AVIL AVPR1A B3GNT4 B4GALNT1 BAZ2A BBS10 BCAT1 BCDIN3D BCL2L14 BCL7A BEST3 BHLHE41 BICD1 BICDL1 BIN2 BLOC1S1 BLTP3B BMAL2 BORCS5 BRAP BRI3BP BTG1 C12orf42 C12orf43 C12orf56 C12orf57 C12orf60 C12orf71 C12orf75 C12orf76 C1QL4 C1R C1RL C1S C2CD5 C3AR1 CABP1 CACNB3 CALCOCO1 CAMKK2 CAND1 CAPRIN2 CAPS2 CAPZA3 CBX5 CCDC184 CCDC38 CCDC59 CCDC60 CCDC62 CCDC63 CCDC91 CCDC92 CCER1 CCNT1 CCT2 CD163 CD163L1 CD27 CD4 CD63 CD69 CD9 CDCA3 CDK17 CDK2 CDK2AP1 CDK4 CDKN1B CELA1 CEP290 CEP83 CERS5 CFAP251 CFAP73 CHD4 CHPT1 CHST11 CIT CKAP4 CLEC12A CLEC12B CLEC1A CLEC1B CLEC2A CLEC2B CLEC2D CLEC4A CLEC4C CLEC4D CLEC4E CLEC6A CLEC7A CLEC9A CLIP1 CLSTN3 CMAS CMKLR1 CNOT2 CNPY2 CNTN1 COL2A1 COPS7A COPZ1 COQ10A COQ5 CORO1C COX14 COX6A1 COXFA4L2 CPM CPNE8 CPSF6 CRADD CREBL2 CRY1 CS CSAD CSRNP2 CSRP2 CTDSP2 CUX2 CYP27B1 DAO DAZAP2 DBX2 DCD DCN DCTN2 DDIT3 DDN DDX11 DDX23 DDX47 DDX51 DDX54 DDX55 DENND5B DENR DEPDC4 DERA DGKA DHH DHX37 DIABLO DIP2B DNAH10 DNAI7 DNAJC14 DNAJC22 DNM1L DPPA3 DPY19L2 DRAM1 DRC10 DRC2 DTX1 DTX3 DUSP16 DUSP6 DYNLL1 DYRK2 E2F7 EEA1 EEF1AKMT3 EID3 EIF2B1 EIF4B ELK3 EMG1 EMP1 ENDOU ENO2 EP400 EPS8 EPYC ERBB3 ERGIC2 ERP27 ERP29 ESPL1 ESYT1 ETFBKMT ETFRF1 ETNK1 ETV6 FAABTP FAIM2 FAM186A FAM186B FAM216A FAM222A FAM234B FAM90A1 FAR2 FBRSL1 FBXO21 FBXW8 FGD4 FGD6 FGFR1OP2 FICD FIGNL2 FKBP11 FMNL3 FOXJ2 FOXN4 FRS2 FZD10 GABARAPL1 GALNT4 GALNT6 GALNT8 GALNT9 GAPDH GARIN6 GAS2L3 GATC GCN1 GDF11 GDF3 GIT2 GLI1 GLIPR1 GLIPR1L1 GLIPR1L2 GLS2 GLT1D1 GLT8D2 GLTP GNB3 GNPTAB GNS GOLT1B GPD1 GPN3 GPR162 GPR19 GPR84 GPRC5A GPRC5D GRIN2B GRIP1 GSG1 GTF2H3 GTSF1 GUCY2C GXYLT1 GYS2 H1-7 H2AJ H3-5 H4C16 HAL HCAR1 HCAR2 HCAR3 HCFC2 HDAC7 HEBP1 HECTD4 HELB HIGD1C HIP1R HMGA2 HNF1A HNRNPA1 HOXC10 HOXC11 HOXC12 HOXC13 HOXC4 HOXC5 HOXC6 HOXC8 HOXC9 HPD HRK HSD17B6 HSP90B1 HSPB8 HVCN1 IAPP IFFO1 IFNG IFT81 IGF1 IGFBP6 IKBIP IKZF4 IL22 IL23A IL26 IL31 ING4 INHBC INHBE INTS13 IPO8 IRAG2 IRAK3 IRAK4 ISCU ITGA5 ITGA7 ITGB7 ITPR2 KANSL2 KCNA1 KCNA5 KCNA6 KCNC2 KCNH3 KCNJ8 KCNMB4 KCTD10 KDM2B KERA KICS2 KIF21A KIF5A KITLG KLHL42 KLRB1 KLRC1 KLRC2 KLRC3 KLRC4 KLRC4-KLRK1 KLRD1 KLRF1 KLRF2 KLRG1 KLRK1 KMT5A KNTC1 KRAS KRR1 KRT1 KRT18 KRT2 KRT3 KRT4 KRT5 KRT6A KRT6B KRT6C KRT7 KRT71 KRT72 KRT73 KRT74 KRT75 KRT76 KRT77 KRT78 KRT79 KRT8 KRT80 KRT81 KRT82 KRT83 KRT84 KRT85 KRT86 KSR2 LACRT LAG3 LALBA LARP4 LDHB LEMD3 LETMD1 LGR5 LHX5 LIMA1 LIN7A LLPH LMBR1L LMNTD1 LMO3 LPAR5 LPCAT3 LRIG3 LRP1 LRP6 LRRC10 LRRC23 LRRC43 LRRIQ1 LRRK2 LTA4H LTBR LUM LYLDT1 LYZ M6PR MAGOHB MANSC1 MANSC4 MAP1LC3B2 MAP3K12 MAPKAPK5 MBD6 MCRS1 MDM2 MED13L MED21 METAP2 METTL1 METTL25 MFAP5 MGAT4C MGP MGST1 MIP MLEC MLF2 MLXIP MMAB MMP17 MMP19 MON2 MORN3 MPHOSPH9 MRPL42 MRPL51 MRPS35 MSI1 MSRB3 MTERF2 MTRFR MUCL1 MVK MYBPC1 MYF5 MYF6 MYG1 MYL2 MYL6 MYL6B MYO1A MYO1H NAA25 NAB2 NABP2 NACA NANOG NANOGNB NAP1L1 NAV3 NCAPD2 NCKAP1L NCKAP5L NCOR2 NDUFA12 NDUFA9 NECAP1 NEDD1 NELL2 NEMP1 NEUROD4 NFE2 NFYB NOC4L NOP2 NOPCHAP1 NOS1 NPFF NR1H4 NR2C1 NR4A1 NT5DC3 NTF3 NTN4 NTS NUAK1 NUDT4 NUDT4B NUP107 NUP37 NXPH4 OAS1 OAS2 OAS3 OASL OGFOD2 OLR1 OR10A7 OR10AD1 OR10P1 OR6C1 OR6C2 OR6C3 OR6C4 OR6C6 OR6C65 OR6C68 OR6C70 OR6C74 OR6C75 OR6C76 OR8S1 OR9K2 ORAI1 ORMDL2 OS9 OSBPL8 OTOGL OVCH1 P2RX2 P2RX4 P2RX7 P3H3 PA2G4 PAH PAN2 PARPBP PAWR PCBP2 PCED1B PDE1B PDE3A PDE6H PDZRN4 PEBP1 PEX5 PFDN5 PFKM PGAM5 PHB2 PHC1 PHETA1 PHLDA1 PIANP PIK3C2G PIP4K2C PITPNM2 PIWIL1 PKP2 PLA2G1B PLBD1 PLBD2 PLCZ1 PLEKHA5 PLEKHG6 PLEKHG7 PLXNC1 PMCH PMEL POC1B POC1B-GALNT4 POLE POLR3B POP5 POU6F1 PPFIA2 PPFIBP1 PPHLN1 PPM1H PPP1CC PPP1R12A PPP1R1A PPTC7 PRB1 PRB2 PRB3 PRB4 PRDM4 PRH1 PRH2 PRICKLE1 PRIM1 PRKAB1 PRKAG1 PRPF40B PRPH PRR13 PRR4 PSMD9 PTGES3 PTHLH PTMS PTPN11 PTPN6 PTPRB PTPRO PTPRQ PTPRR PUS1 PUS7L PWP1 PXMP2 PXN PYM1 PYROXD1 PZP R3HDM2 RAB21 RAB35 RAB3IP RAB5B RACGAP1 RAD9B RAN RAP1B RAPGEF3 RARG RASAL1 RASSF3 RASSF8 RASSF9 RBM19 RBMS2 RBP5 RDH16 RDH5 RECQL REDIC1 REP15 RERG RERGL RESF1 RFC5 RFLNA RFX4 RHEBL1 RHOF RIC8B RILPL1 RILPL2 RIMBP2 RIMKLB RITA1 RLIG1 RND1 RNF10 RNF34 RNF41 RNFT2 RPAP3 RPH3A RPL41 RPL6 RPLP0 RPS26 RSRC2 RXYLT1 SARNP SART3 SAXO6 SBNO1 SCAF11 SCARB1 SCN8A SCNN1A SCYL2 SDR9C7 SDS SDSL SELPLG SENP1 SETD1B SFSWAP SH2B3 SHMT2 SINHCAF SIRT4 SLC11A2 SLC15A4 SLC15A5 SLC16A7 SLC17A8 SLC25A3 SLC2A13 SLC2A14 SLC2A3 SLC35E3 SLC38A1 SLC38A2 SLC38A4 SLC39A5 SLC41A2 SLC48A1 SLC4A8 SLC5A8 SLC61A1 SLC6A15 SLC8B1 SLCO1A2 SLCO1B1 SLCO1B3 SLCO1C1 SMAGP SMARCC2 SMARCD1 SMCO2 SMCO3 SMUG1 SNRNP35 SNRPF SOAT2 SOCS2 SOX5 SP1 SP7 SPATS2 SPIC SPPL3 SPRING1 SPRYD3 SPRYD4 SPSB2 SPX SRGAP1 SRRM4 SRSF9 SSH1 SSPN ST8SIA1 STAB2 STAC3 STAT2 STAT6 STK38L STRAP STX2 STYK1 SUDS3 SUOX SVOP SYCP3 SYT1 SYT10 TAC3 TAFA2 TAMALIN TAOK3 TAPBPL TARBP2 TAS2R10 TAS2R13 TAS2R14 TAS2R19 TAS2R20 TAS2R30 TAS2R31 TAS2R42 TAS2R43 TAS2R46 TAS2R50 TAS2R7 TAS2R8 TAS2R9 TBC1D15 TBC1D30 TBK1 TBX3 TBX5 TCHP TCP11L2 TCTN1 TCTN2 TDG TESC TESPA1 TFCP2 THAP2 TIMELESS TM7SF3 TMBIM4 TMBIM6 TMCC3 TMED2 TMEM106C TMEM116 TMEM117 TMEM119 TMEM120B TMEM132B TMEM132C TMEM132D TMEM233 TMEM263 TMEM52B TMPO TMPRSS12 TMT1A TMT1B TMTC1 TMTC2 TMTC3 TNFRSF1A TNS2 TPCN1 TPH2 TPI1 TRAFD1 TRHDE TRIAP1 TROAP TRPV4 TSFM TSPAN11 TSPAN19 TSPAN31 TSPAN8 TUBA1A TUBA1B TUBA1C TWF1 TXNRD1 UBC UBE2N UBE3B ULK1 UNC119B UNG UQCC6 USP15 USP30 USP44 USP5 UTP20 VAMP1 VDR VEZT VPS29 VPS33A VPS37B VSIG10 VWF WASHC3 WASHC4 WBP11 WIF1 WNT1 WNT10B WSB2 WSCD2 XPOT YAF2 YARS2 YBX3 YEATS4 ZBTB39 ZC3H10 ZC3H11D ZCCHC8 ZCRB1 ZDHHC17 ZFC3H1 ZNF384 ZNF385A ZNF641 ZNF664 ZNF705A ZNF740

Column: thnov09p6856s2.xlsx-Table_S14-Unnamed_216
Caption: Supplementary tables  Click here for additional data file
Genes (5): DUOX1 DUOX2 DUOXA1 DUOXA2 SHF

Column: thnov09p6856s2.xlsx-Table_S14-Unnamed_217
Caption: Supplementary tables  Click here for additional data file
Genes (258): ACADVL ACAP1 ADORA2B ADPRM AIPL1 AKAP10 ALDH3A1 ALDH3A2 ALKBH5 ALOX12 ALOX12B ALOX15 ALOX15B ALOXE3 ANKFY1 ARHGAP44 ARHGEF15 ARRB2 ASGR1 ASGR2 ASPA ATP1B2 ATP2A3 ATPAF2 AURKB B9D1 BACC1 BCL6B BORCS6 C17orf100 C17orf107 C1QBP CAMKK1 CAMTA2 CCDC144A CCDC42 CD68 CDRT15 CDRT15L2 CDRT4 CENPV CFAP52 CHD3 CHRNB1 CHRNE CLDN7 CLEC10A CNTROB COPS3 COX10 CTC1 CTDNEP1 CTNS CXCL16 CYB5D1 CYB5D2 DERL2 DHRS7C DHX33 DLG4 DNAH2 DNAH9 DRC3 DRG2 DVL2 EFNB3 EIF4A1 EIF5A ELAC2 ELP5 EMC6 ENO3 EPN2 EVPLL FBXO39 FBXW10 FBXW10B FGF11 FLCN FLII FOXO3B FXR2 GABARAP GAS7 GGT6 GID4 GLP2R GLTPD2 GP1BA GPS2 GRAP GRAPL GUCY2D HASPIN HES7 HS3ST3A1 HS3ST3B1 INCA1 ITGAE KCNAB3 KCTD11 KDM6B KIAA0753 KIF1C KRABD2 LGALS9B LGALS9C LLGL1 LOC728392 LRRC75A MAP2K4 MAPK7 MED11 MED31 MED9 MFAP4 MFSD6L MIEF2 MINK1 MIS12 MPDU1 MPRIP MYBBP1A MYH1 MYH10 MYH13 MYH2 MYH3 MYH4 MYH8 MYO15A MYOCD NAA38 NCBP3 NCOR1 NDEL1 NEURL4 NLGN2 NLRP1 NT5M NTN1 NUP88 ODF4 P2RX1 P2RX5 PELP1 PEMT PER1 PFAS PFN1 PHF23 PIGL PIK3R5 PIK3R6 PIMREG PIRT PITPNM3 PLD2 PLD6 PLSCR3 PMP22 POLR2A PRPSAP2 PSMB6 RABEP1 RAI1 RANGRF RASD1 RCVRN RNASEK RNF112 RNF167 RNF222 RPAIN RPL26 SACK1G SAT2 SCIMP SCO1 SENP3 SHBG SHISA6 SHMT1 SHPK SLC13A5 SLC16A11 SLC16A13 SLC25A11 SLC25A35 SLC2A4 SLC35G6 SLC47A1 SLC47A2 SLC52A1 SLC5A10 SMCR8 SMTNL2 SOX15 SPAG7 SPDYE4 SPECC1 SPEM1 SPEM2 SPNS2 SPNS3 SREBF1 STX8 TAX1BP3 TBC1D26 TBC1D28 TEKT1 TEKT3 TM4SF5 TMEM102 TMEM107 TMEM220 TMEM256 TMEM88 TMEM95 TNFRSF13B TNFSF12 TNFSF12-TNFSF13 TNFSF13 TNK1 TOM1L2 TOP3A TP53 TRAPPC1 TRIM16 TRPV1 TRPV2 TRPV3 TTC19 TVP23B TVP23C-CDRT4 TXNDC17 UBB UBE2G1 ULK2 USP43 USP6 VAMP2 VMO1 WRAP53 WSCD1 XAF1 YBX2 ZBTB4 ZFP3 ZMYND15 ZNF18 ZNF232 ZNF286A ZNF287 ZNF594 ZNF624 ZSWIM7 ZZEF1

Column: thnov09p6856s2.xlsx-Table_S14-Unnamed_218
Caption: Supplementary tables  Click here for additional data file
Genes (7): CD4 GNB3 GPR162 LAG3 MLF2 P3H3 PTMS

Column: thnov09p6856s2.xlsx-Table_S14-Unnamed_220
Caption: Supplementary tables  Click here for additional data file
Genes (23): ABCC3 ACSF2 ANKRD40 CACNA1G CHAD COL1A1 DLX3 DLX4 EME1 EPN3 ITGA3 LRRC59 MRPL27 MYCBPAP PDK2 PPP1R9B RSAD1 SAMD14 SGCA SPATA20 TAC4 TMEM92 XYLT2

Column: thnov09p6856s2.xlsx-Table_S14-Unnamed_223
Caption: Supplementary tables  Click here for additional data file
Genes (43): ANAPC15 ANO1 ARAP1 ATG16L2 CCND1 CLPB CPT1A CTTN DEFB108B DHCR7 FADD FGF19 FGF3 FGF4 FOLR1 FOLR2 FOLR3 GAL IGHMBP2 IL18BP INPPL1 KRTAP5-10 KRTAP5-11 KRTAP5-7 KRTAP5-8 KRTAP5-9 LAMTOR1 LRTOMT LTO1 MRGPRD MRGPRF MRPL21 MYEOV NADSYN1 NUMA1 PDE2A PHOX2A PPFIA1 RNF121 SHANK2 STARD10 TESMIN TPCN2

Column: thnov09p6856s2.xlsx-Table_S14-Unnamed_225
Caption: Supplementary tables  Click here for additional data file
Genes (424): ACTL8 ADGRB2 ADPRS AGBL4 AGO1 AGO3 AGO4 AHDC1 AIRIM AK2 AKIRIN1 AKR1A1 AKR7A2 AKR7A3 AKR7L ALDH4A1 ALPL ARHGEF10L ARID1A ARMH1 ARTN ASAP3 ATP13A2 ATP5IF1 ATP6V0B ATPAF1 AUNIP B4GALT2 BEND5 BEST4 BMP8A BMP8B BSDC1 BTBD19 C1QA C1QB C1QC C1orf122 C1orf210 C1orf216 C1orf50 C1orf94 CAMK2N1 CAP1 CAPZB CATSPER4 CCDC163 CCDC17 CCDC24 CCDC28B CCDC30 CD164L2 CD52 CDA CDC20 CDC42 CDCA8 CDKN2C CELA3A CELA3B CEP85 CFAP144 CFAP57 CITED4 CLDN19 CLIC4 CLSPN CMPK1 CNKSR1 CNR2 COL16A1 COL8A2 COL9A2 CROCC CRYBG2 CSF3R CSMD2 CTPS1 CYP4A11 CYP4A22 CYP4B1 CYP4X1 CYP4Z1 DCDC2B DDOST DHDDS DLGAP3 DMAP1 DMBX1 DMRTA2 DNAJC8 DNALI1 DPH2 DYNLT4 E2F2 EBNA1BP2 ECE1 EDN2 EFCAB14 EIF2B3 EIF3I EIF4G3 ELAVL4 ELOA ELOVL1 EMC1 EPB41 EPHA10 EPHA8 EPHB2 ERI3 ERMAP EVA1B EXO5 EXTL1 EYA3 FAAH FABP3 FAF1 FAM110D FAM167B FAM43B FAM76A FCN3 FGR FHL3 FNDC5 FOXD2 FOXE3 FOXJ3 FUCA1 GALE GJA4 GJA9 GJB3 GJB4 GJB5 GMEB1 GNL2 GPATCH3 GPBP1L1 GPN2 GPR3 GRHL3 GRIK3 GUCA2A GUCA2B HCRTR1 HDAC1 HECTD3 HEYL HIVEP3 HMGB4 HMGCL HMGN2 HNRNPR HP1BP3 HPCA HPCAL4 HPDL HSPG2 HTR1D HTR6 HYI ID3 IFFO2 IFI6 IFNLR1 IGSF21 IL22RA1 INPP5B IPO13 IQCC KCNQ4 KDF1 KDM1A KDM4A KHDRBS1 KIAA0319L KIF17 KIF2C KLF17 KLHDC7A KLHL27 KNCN KPNA6 LAPTM5 LCK LDLRAD2 LDLRAP1 LIN28A LRRC41 LSM10 LURAP1 LUZP1 LYPLA2 MACF1 MACO1 MAN1C1 MANEAL MAP3K6 MAP7D1 MARCKSL1 MAST2 MATN1 MEAF6 MECR MED18 MED8 MFAP2 MFSD2A MICOS10 MICOS10-NBL1 MKNK1 MMACHC MNMIP1 MOB3C MPL MRPS15 MRTO4 MTF1 MTFR1L MUL1 MUTYH MYCBP MYCL MYOM3 NASP NBL1 NBPF3 NCDN NCMAP NDUFS5 NFYC NHSL3 NIPAL3 NKAIN1 NR0B2 NSUN4 NT5C1A NUDC OPRD1 OSCP1 OTUD3 OXCT2 P3H1 PABPC4 PADI1 PADI2 PADI3 PADI4 PADI6 PAFAH2 PAQR7 PAX7 PDIK1L PDZK1IP1 PEF1 PHACTR4 PHC2 PIGV PIK3R3 PINK1 PITHD1 PLA2G2A PLA2G2C PLA2G2D PLA2G2E PLA2G2F PLA2G5 PLK3 PNRC2 POMGNT1 POU3F1 PPCS PPIE PPIH PPP1R8 PPT1 PRDX1 PSMB2 PTAFR PTCH2 PTP4A2 PTPRF PTPRU PUM1 RAB42 RAD54L RAP1GAP RBBP4 RCAN3 RCC1 RCC2 RHBDL2 RHCE RHD RIMKLA RIMS3 RLF RNF186 RNF19B RNF220 RPA2 RPL11 RPS6KA1 RPS8 RRAGC RSPO1 RSRP1 RUNX3 S100PBP SCMH1 SDC3 SDHB SELENON SERINC2 SESN2 SF3A3 SFN SFPQ SH2D5 SH3BGRL3 SLC2A1 SLC30A2 SLC5A9 SLC66A1 SLC6A9 SLC9A1 SLFNL1 SMAP2 SMIM12 SMPDL3B SNIP1 SNRNP40 SPATA6 SPOCD1 SRRM1 SRSF10 SRSF4 ST3GAL3 STIL STK40 STMN1 STPG1 STX12 SVBP SYF2 SYNC SYTL1 SZT2 TAF12 TAL1 TAS1R2 TCEA3 TEKT2 TENT5B TESK2 TEX38 TFAP2E THEMIS2 THRAP3 TIE1 TINAGL1 TMCO2 TMCO4 TMEM125 TMEM200B TMEM222 TMEM234 TMEM35B TMEM39B TMEM50A TMEM53 TMEM54 TMEM69 TOE1 TRAPPC3 TRIM62 TRIM63 TRIT1 TRNAU1AP TRNP1 TSLIG1 TSPAN1 TSSK3 TXLNA UBR4 UBXN10 UBXN11 UQCRH UROD USP48 UTP11 VWA5B1 WASF2 WDTC1 WNT4 XKR8 YARS1 YBX1 YRDC YTHDF2 ZBTB40 ZBTB8A ZBTB8B ZC3H12A ZCCHC17 ZDHHC18 ZFP69 ZFP69B ZMPSTE24 ZMYM1 ZMYM4 ZMYM6 ZMYND12 ZNF362 ZNF436 ZNF593 ZNF683 ZNF684 ZNF691 ZSCAN20 ZSWIM5

Column: thnov09p6856s2.xlsx-Table_S14-Unnamed_226
Caption: Supplementary tables  Click here for additional data file
Genes (6): ADIPOQ MASP1 RPL39L RTP1 RTP4 ST6GAL1

Column: thnov09p6856s2.xlsx-Table_S14-Unnamed_227
Caption: Supplementary tables  Click here for additional data file
Genes (5): AGO2 CHRAC1 COL22A1 KCNK9 TRAPPC9

Column: thnov09p6856s2.xlsx-Table_S14-Unnamed_228
Caption: Supplementary tables  Click here for additional data file
Genes (832): ABLIM3 ACOT12 ACSL6 ACTBL2 ADAM19 ADAMTS12 ADAMTS16 ADAMTS19 ADAMTS2 ADAMTS6 ADCY2 ADGRV1 ADRA1B ADRB2 AFAP1L1 AFF4 AGGF1 AGXT2 AHRR ALDH7A1 AMACR ANKH ANKHD1 ANKHD1-EIF4EBP3 ANKRA2 ANKRD31 ANKRD33B ANKRD34B ANKRD55 ANXA2R ANXA6 AP3B1 AP3S1 APBB3 APC ARAP3 ARB2A ARHGAP26 ARHGEF28 ARHGEF37 ARL10 ARL15 ARRDC3 ARSB ARSI ARSK ATG10 ATG12 ATOX1 ATP10B ATP6V0E1 ATPSCKMT B4GALT7 BASP1 BDP1 BHMT BHMT2 BNIP1 BOD1 BRD8 BRD9 BRIX1 BTF3 BTNL3 BTNL8 BTNL9 C1QTNF2 C1QTNF3 C5orf15 C5orf22 C5orf24 C5orf34 C5orf46 C5orf47 C5orf52 C5orf58 C5orf63 C6 C7 C9 CAMK2A CAMK4 CAMLG CANX CAPSL CARD6 CARTPT CAST CATSPER3 CBY3 CCDC112 CCDC125 CCDC127 CCDC152 CCDC69 CCL28 CCNB1 CCNG1 CCNH CCNI2 CCNJL CCNO CCT5 CD14 CD180 CD74 CDC20B CDC23 CDC25C CDC42SE2 CDH10 CDH12 CDH18 CDH6 CDH9 CDHR2 CDK7 CDKL3 CDO1 CDX1 CENPH CENPK CEP120 CEP72 CERT1 CETN3 CFAP90 CHD1 CHSY3 CKMT2 CLINT1 CLK4 CLPTM1L CLTB CMBL CMYA5 CNOT6 CNOT8 COL23A1 COMMD10 COX7C CPEB4 CPLANE1 CPLX2 CREBRF CRHBP CSF1R CSF2 CSNK1A1 CSNK1G3 CTNNA1 CTNND2 CTXN3 CWC27 CXCL14 CXXC5 CYFIP2 CYSTM1 DAB2 DAP DBN1 DCANP1 DCP2 DCTN4 DDX4 DDX41 DDX46 DELE1 DEPDC1B DHFR DHX29 DIAPH1 DIMT1 DMGDH DMXL1 DNAH5 DNAJC18 DNAJC21 DND1 DOCK2 DOK3 DPYSL3 DRD1 DROSHA DTWD2 DUSP1 EBF1 ECSCR EDIL3 EFCAB9 EFNA5 EGFLAM EGR1 EIF4E1B EIF4EBP3 ELL2 ELOVL7 EMB ENC1 EPB41L4A ERAP1 ERAP2 ERBIN ERCC8 ERGIC1 ESM1 ETF1 EXOC3 F12 F2R F2RL1 F2RL2 FABP6 FAF2 FAM114A2 FAM13B FAM151B FAM153A FAM169A FAM170A FAM174A FAM193B FAM53C FAM81B FASTKD3 FAT2 FAXDC2 FBLL1 FBN2 FBXL17 FBXL7 FBXO38 FBXO4 FBXW11 FCHO2 FCHSD1 FEM1C FER FGF1 FGF10 FGF18 FGFR4 FLT4 FNDC9 FNIP1 FOXD1 FOXI1 FST FSTL4 FTMT FYB1 G3BP1 GABRA1 GABRA6 GABRB2 GABRG2 GABRP GALNT10 GAPT GARIN3 GCNT4 GDF9 GDNF GEMIN5 GFM2 GFPT2 GFRA3 GHR GIN1 GLRA1 GLRX GM2A GMCL2 GNPDA1 GOLPH3 GPBP1 GPR150 GPR151 GPRIN1 GPX3 GPX8 GRAMD2B GRIA1 GRK6 GRM6 GRPEL2 GRXCR2 GTF2H2 GTF2H2C GTF2H2C_2 GZMA GZMK HAND1 HAPLN1 HARS1 HARS2 HAVCR1 HAVCR2 HBEGF HCN1 HDAC3 HEXB HIGD2A HINT1 HK3 HMGCR HMGCS1 HMGXB3 HMHB1 HMMR HNRNPA0 HNRNPAB HNRNPH1 HOMER1 HRH2 HSD17B4 HSPA4 HSPA9 HSPB3 HTR1A HTR4 ICE1 IGIP IK IL12B IL13 IL17B IL3 IL31RA IL4 IL5 IL6ST IL7R IL9 INSYN2B IPO11 IQGAP2 IRF1 IRGM IRX1 IRX2 IRX4 ISL1 ISOC1 ITGA1 ITGA2 ITK JADE2 JAKMIP2 JMY KCNIP1 KCNMB1 KCNN2 KCTD16 KDM3B KGD4 KIAA0825 KIAA1191 KIF20A KIF2A KIF3A KIF4B KLHL3 LARP1 LARS1 LCP2 LEAP2 LECT2 LHFPL2 LIFR LIX1 LMAN2 LMBRD2 LMNB1 LNPEP LOX LPCAT1 LRRC14B LRRC70 LRRTM2 LSM11 LTC4S LVRN LYRM7 LYSMD3 MACIR MACROH2A1 MAML1 MAN2A1 MAP1B MAP3K1 MAPK9 MARVELD2 MAST4 MAT2B MATR3 MBLAC2 MCC MCCC2 MCIDAS MCTP1 MED10 MED7 MEF2C MEGF10 MFAP3 MGAT1 MGAT4B MIER3 MOCS2 MRNIP MROH2B MRPL22 MRPL36 MRPS27 MRPS30 MSH3 MSX2 MTMR12 MTREX MTRR MTX3 MXD3 MYO10 MYOT MYOZ3 MZB1 N4BP3 NADK2 NAIP NDFIP1 NDST1 NDUFA2 NDUFAF2 NDUFS4 NDUFS6 NEURL1B NEUROG1 NHP2 NIM1K NIPAL4 NIPBL NKD2 NKX2-5 NLN NME5 NMUR2 NNT NOP16 NPM1 NPR3 NR2F1 NR3C1 NREP NRG2 NSA2 NSD1 NSG2 NSUN2 NUDCD2 NUDT12 NUP155 OCLN OR2V2 OR2Y1 OR4F16 OR4F29 OR4F3 OSMR OTP OTULIN OTULINL OXCT1 P4HA2 PAIP1 PAIP2 PAM PANK3 PARP8 PCBD2 PCDH1 PCDH12 PCDHA1 PCDHA10 PCDHA11 PCDHA12 PCDHA13 PCDHA2 PCDHA3 PCDHA4 PCDHA5 PCDHA6 PCDHA7 PCDHA8 PCDHA9 PCDHAC1 PCDHAC2 PCDHB1 PCDHB10 PCDHB11 PCDHB12 PCDHB13 PCDHB14 PCDHB15 PCDHB16 PCDHB2 PCDHB3 PCDHB4 PCDHB5 PCDHB6 PCDHB7 PCDHB8 PCDHB9 PCDHGA1 PCDHGA10 PCDHGA11 PCDHGA12 PCDHGA2 PCDHGA3 PCDHGA4 PCDHGA5 PCDHGA6 PCDHGA7 PCDHGA8 PCDHGA9 PCDHGB1 PCDHGB2 PCDHGB3 PCDHGB4 PCDHGB5 PCDHGB6 PCDHGB7 PCDHGC3 PCDHGC4 PCDHGC5 PCSK1 PCYOX1L PDCD6 PDE4D PDE6A PDE8B PDGFRB PDLIM4 PDLIM7 PDZD2 PELO PFDN1 PFN3 PGGT1B PHAX PHYKPL PIK3R1 PITX1 PJA2 PKD2L2 PLAC8L1 PLCXD3 PLEKHG4B PLK2 PLPP1 POC5 POLK POLR3G POU4F3 POU5F2 PPARGC1B PPIC PPIP5K2 PPP1R2B PPP2CA PPP2R2B PPWD1 PRDM6 PRDM9 PRELID1 PRELID2 PRKAA1 PRLR PROB1 PROP1 PRR16 PRR7 PRRC1 PSD2 PTCD2 PTGER4 PTTG1 PURA PWWP2A RAB24 RAB3C RACK1 RAD1 RAD17 RAD50 RAI14 RANBP17 RANBP3L RAPGEF6 RARS1 RASA1 RASGEF1C RASGRF2 RBM22 RBM27 REEP2 REEP5 RELL2 RETREG1 RFESD RGMB RGS14 RGS7BP RHOBTB3 RICTOR RIMOC1 RIOK2 RMND5B RNF130 RNF14 RNF145 RNF180 RNF44 ROPN1L RPL26L1 RPL37 RPS14 RPS23 RUFY1 RXFP3 S100Z SAP30L SAR1B SCAMP1 SCGB3A1 SCGB3A2 SDHA SEC24A SELENOP SEMA5A SEMA6A SEPTIN8 SERF1A SERF1B SERINC5 SETD9 SFXN1 SGCD SGTB SH3PXD2B SH3RF2 SH3TC2 SHISAL2B SHROOM1 SIL1 SIMC1 SKIC3 SKP1 SKP2 SLC12A2 SLC12A7 SLC1A3 SLC22A4 SLC22A5 SLC23A1 SLC25A2 SLC25A46 SLC25A48 SLC26A2 SLC27A6 SLC30A5 SLC34A1 SLC35A4 SLC36A1 SLC36A2 SLC36A3 SLC38A9 SLC45A2 SLC4A9 SLC6A18 SLC6A19 SLC6A3 SLC6A7 SLC9A3 SLCO4C1 SLCO6A1 SLF1 SLIT3 SLU7 SMAD5 SMIM15 SMIM3 SMN1 SMN2 SNCAIP SNCB SNX18 SNX2 SNX24 SOWAHA SOX30 SPARC SPATA24 SPATA9 SPDL1 SPEF2 SPINK1 SPINK13 SPINK14 SPINK5 SPINK6 SPINK7 SPINK9 SPMIP10 SPOCK1 SPRY4 SPZ1 SQSTM1 SRA1 SRD5A1 SREK1 SREK1IP1 SRFBP1 SRP19 SSBP2 ST8SIA4 STARD4 STC2 STING1 STK10 STK32A SUB1 SV2C SYNPO TAF7 TAF9 TARS1 TAS2R1 TBC1D9B TBCA TCERG1 TCF7 TCOF1 TENM2 TENT2 TENT4A TERT TGFBI THBS4 THG1L THOC3 TICAM2 TIFAB TIGD6 TIMD4 TLX3 TMCO6 TMED7 TMED7-TICAM2 TMED9 TMEM161B TMEM167A TMEM171 TMEM174 TMEM232 TMEM267 TNFAIP8 TNIP1 TNPO1 TPPP TRAPPC13 TRIM23 TRIM36 TRIM41 TRIM52 TRIM7 TRIO TRIP13 TRPC7 TSLP TSPAN17 TSSK1B TTC1 TTC23L TTC33 TXNDC15 UBE2B UBE2D2 UBE2QL1 UBLCP1 UBTD2 UGT3A1 UGT3A2 UIMC1 UNC5A UQCRQ UTP15 VCAN VDAC1 WDR36 WDR41 WDR55 WDR70 WNT8A WWC1 XRCC4 XTBD1 YIPF5 YTHDC2 ZBED3 ZBED8 ZBTB35 ZCCHC10 ZCCHC9 ZDHHC11 ZFP2 ZFP62 ZFR ZFYVE16 ZMAT2 ZNF300 ZNF346 ZNF354A ZNF354B ZNF354C ZNF366 ZNF454 ZNF474 ZNF608 ZNF622 ZNF879 ZSWIM6

Column: thnov09p6856s2.xlsx-Table_S14-Unnamed_230; thnov09p6856s2.xlsx-Table_S14-Unnamed_234
Caption: Supplementary tables  Click here for additional data file
Genes (695): A1CF ABCC2 ABI1 ABLIM1 ABRAXAS2 ACADSB ACBD5 ACBD7 ACSL5 ACSM6 ACTA2 ACTR1A ADAM12 ADAM8 ADAMTS14 ADARB2 ADD3 ADGRA1 ADIRF ADK ADO ADRA2A ADRB1 AFAP1L2 AGAP4 AGAP5 AGAP6 AGAP9 AIFM2 AKR1C1 AKR1C2 AKR1C3 AKR1C4 AKR1C8 AKR1E2 ALDH18A1 ALOX5 ANAPC16 ANK3 ANKRD1 ANKRD16 ANKRD2 ANKRD22 ANKRD26 ANKRD30A ANTXRL ANXA11 ANXA7 ANXA8 ANXA8L1 AP3M1 APBB1IP ARHGAP12 ARHGAP19 ARHGAP21 ARHGAP22 ARID5B ARL3 ARL5B ARMC3 ARMH3 ARMS2 AS3MT ASAH2 ASAH2B ASB13 ASCC1 ATAD1 ATE1 ATOH7 ATP5F1C ATP5MK ATRNL1 AVPI1 BAG3 BAMBI BBIP1 BCCIP BEND7 BICC1 BLNK BLOC1S2 BMI1 BMPR1A BMS1 BNIP3 BORCS7 BTAF1 BTBD16 BTRC BUB3 C10orf105 C10orf120 C10orf53 C10orf62 C10orf67 C10orf71 C10orf88 C10orf90 C10orf95 C1QL3 CABCOCO1 CACNB2 CACUL1 CALHM1 CALHM2 CALHM3 CALML3 CALML5 CALY CAMK1D CAMK2G CASP7 CC2D2B CCAR1 CCDC172 CCDC186 CCDC3 CCDC6 CCDC7 CCNJ CCNY CCSER2 CDC123 CDH23 CDHR1 CDK1 CDNF CELF2 CEP55 CFAP43 CFAP46 CFAP58 CFAP70 CH25H CHAT CHCHD1 CHST15 CHST3 CHUK CISD1 CLRN3 CNNM1 CNNM2 COL13A1 COL17A1 COMMD3 COMMD3-BMI1 COMTD1 COX15 CPEB3 CPN1 CPXM2 CREM CRTAC1 CSGALNACT2 CSTF2T CTBP2 CTNNA3 CUBN CUEDC2 CUL2 CUTC CUZD1 CWF19L1 CXCL12 CYP17A1 CYP26A1 CYP26C1 CYP2C18 CYP2C19 CYP2C8 CYP2C9 CYP2E1 DCLRE1A DCLRE1C DDIT4 DDX21 DDX50 DENND10 DEPP1 DHTKD1 DHX32 DIP2C DKK1 DLG5 DMBT1 DNA2 DNAJB12 DNAJC1 DNAJC12 DNAJC9 DNMBP DNTT DOCK1 DPCD DPYSL4 DRGX DUSP29 DUSP5 DUX4 DYDC1 DYDC2 EBF3 EBLN1 ECD ECHDC3 ECHS1 EDRF1 EEF1AKMT2 EGR2 EIF3A EIF4EBP2 EIF5AL1 ELOVL3 EMX2 ENKUR ENO4 ENTPD1 ENTPD7 EPC1 ERCC6 ERLIN1 EXOC6 EXOSC1 FAM107B FAM13C FAM149B1 FAM170B FAM171A1 FAM204A FAM241B FAM24A FAM24B FAM25A FAM25C FAM25G FAM53B FANK1 FAS FBH1 FBXL15 FBXW4 FFAR4 FGF8 FGFBP3 FGFR2 FHIP2A FOXI2 FRA10AC1 FRAT1 FRAT2 FRG2B FRMD4A FRMPD2 FUOM FXYD4 FZD8 GAD2 GATA3 GBF1 GDF10 GDF2 GDI2 GFRA1 GHITM GJD4 GLRX3 GLUD1 GOLGA7B GOT1 GPAM GPR158 GPR15LG GPR26 GPRIN2 GRID1 GRK5 GSTO1 GSTO2 GTPBP4 HABP2 HACD1 HECTD2 HELLS HERC4 HHEX HIF1AN HK1 HKDC1 HMX2 HMX3 HNRNPF HNRNPH3 HOGA1 HPS1 HPS6 HPSE2 HSPA12A HSPA14 HTR7 HTRA1 IDE IDI1 IDI2 IFIT1 IFIT1B IFIT2 IFIT3 IFIT5 IKZF5 IL15RA IL2RA INA INPP5A INPP5F INSYN2A IPMK ITGA8 ITGB1 ITIH2 ITIH5 ITPRIP JAKMIP3 JCAD JMJD1C KAT6B KAZALD1 KCNIP2 KCNK18 KCNMA1 KIAA1217 KIF11 KIF20B KIF5B KIFBP KIN KLF6 KLLN KNDC1 LARP4B LBX1 LCOR LDB1 LDB3 LGI1 LHPP LIPA LIPF LIPJ LIPK LIPM LIPN LOXL4 LRIT1 LRIT2 LRMDA LRRC18 LRRC20 LRRC27 LRRTM3 LYZL1 LYZL2 LZTS2 MACROH2A2 MAP3K8 MAPK8 MARVELD1 MASTL MAT1A MBL2 MCM10 MCMBP MCU MEIG1 MGMT MICU1 MINDY3 MINPP1 MKI67 MKX MLLT10 MMP21 MMRN2 MMS19 MORN4 MPP7 MRC1 MRPL43 MRPS16 MSMB MSRB2 MSS51 MTG1 MTPAP MXI1 MYO3A MYOF MYOZ1 MYPN NANOS1 NCOA4 NDST2 NDUFB8 NEBL NET1 NEURL1 NEUROG3 NFKB2 NHLRC2 NKX1-2 NKX2-3 NKX6-2 NMT2 NOC3L NODAL NOLC1 NPFFR1 NPM3 NPS NRAP NRBF2 NRG3 NRP1 NSMCE4A NSUN6 NT5C2 NUDT13 NUDT5 NUTM2A NUTM2D OAT ODAD2 OGA OGDHL OIT3 OLAH OPALIN OPN4 OPTN OR13A1 OTUD1 P4HA1 PALD1 PANK1 PAOX PAPSS2 PARD3 PARG PAX2 PBLD PCBD1 PCDH15 PCGF5 PCGF6 PDCD11 PDCD4 PDE6C PDLIM1 PDSS1 PDZD7 PDZD8 PFKFB3 PFKP PGAM1 PGBD3 PHYH PHYHIPL PI4K2A PIK3AP1 PIP4K2A PITRM1 PITX3 PKD2L1 PLA2G12B PLAC9 PLAU PLCE1 PLEKHA1 PLEKHS1 PLPP4 PLXDC2 PNLIP PNLIPRP1 PNLIPRP2 PNLIPRP3 POFUT4 POLL POLR3A PPA1 PPIF PPP1R3C PPP2R2D PPP3CB PPRC1 PRAP1 PRDX3 PRF1 PRKCQ PRKG1 PRLHR PROSER2 PRPF18 PRTFDC1 PRXL2A PSAP PSD PSTK PTCHD3 PTEN PTER PTF1A PTPN20 PTPRE PWWP2B PYROXD2 R3HCC1L RAB11FIP2 RAB18 RASGEF1A RASSF4 RBM17 RBM20 RBP3 RBP4 REEP3 RET RGR RGS10 RHOBTB1 RNLS RPP30 RPP38 RPS24 RRP12 RSU1 RTKN2 RUFY2 SAMD8 SAR1A SCD SEC23IP SEC24C SEC31B SEC61A2 SEMA4G SEPHS1 SFMBT2 SFR1 SFRP5 SFTPA1 SFTPA2 SFTPD SFXN2 SFXN3 SFXN4 SGMS1 SGPL1 SH2D4B SH3PXD2A SHLD2 SHOC2 SHTN1 SIRT1 SKIDA1 SLC16A12 SLC16A9 SLC18A2 SLC18A3 SLC25A16 SLC25A28 SLC29A3 SLC35G1 SLC39A12 SLC68A1 SLF2 SLIT1 SLK SMC3 SMNDC1 SNCG SORBS1 SORCS1 SORCS3 SPAG6 SPMIP5 SPOCK2 SPRN SRGN ST8SIA6 STAM STAMBPL1 STK32C STN1 STOX1 SUFU SUPV3L1 SUV39H2 SVIL SYCE1 SYNPO2L SYT15 TACC2 TACR2 TAF3 TAF5 TASOR2 TBATA TBC1D12 TCERG1L TCF7L2 TCTN3 TDRD1 TECTB TET1 TEX36 TFAM THNSL1 TIAL1 TIMM23 TLL2 TLX1 TM9SF3 TMEM236 TMEM26 TMEM273 TMEM72 TNKS2 TRDMT1 TRIM8 TRUB1 TSPAN14 TSPAN15 TUBAL3 TUBB8 TUBGCP2 TYSND1 UBE2D1 UBTD1 UCMA UCN3 UNC5B UPF2 UROS USP54 USP6NL UTF1 VAX1 VCL VDAC2 VENTX VIM VPS26A VSIR VSTM4 VTI1A VWA2 WAC WAPL WASHC2A WASHC2C WBP1L WDFY4 WDR11 WDR37 WNT8B XPNPEP1 YME1L1 ZCCHC24 ZDHHC16 ZDHHC6 ZEB1 ZFAND4 ZFYVE27 ZMIZ1 ZMYND11 ZNF22 ZNF239 ZNF248 ZNF25 ZNF32 ZNF33A ZNF33B ZNF365 ZNF37A ZNF438 ZNF485 ZNF487 ZNF488 ZNF503 ZNF511 ZNF518A ZRANB1 ZSWIM8 ZWINT

Column: thnov09p6856s2.xlsx-Table_S14-Unnamed_231
Caption: Supplementary tables  Click here for additional data file
Genes (981): A2M A2ML1 AAAS AACS ABCB9 ABCC9 ABCD2 ABTB3 ACACB ACAD10 ACADS ACKR5 ACRBP ACSM4 ACSS3 ACTR6 ACVR1B ACVRL1 ADAMTS20 ADCY6 ADGRD1 ADIPOR2 AEBP2 AGAP2 AICDA AKAP3 ALDH1L2 ALDH2 ALG10 ALG10B ALKBH2 ALX1 AMDHD1 AMHR2 AMIGO2 AMN1 ANAPC5 ANAPC7 ANKLE2 ANKRD13A ANKRD33 ANKRD52 ANKS1B ANO2 ANO4 ANO6 ANP32D APAF1 APOBEC1 APOF APOLD1 APPL2 AQP2 AQP5 AQP6 ARF3 ARHGAP9 ARHGDIB ARHGEF25 ARID2 ARL1 ARL6IP4 ARPC3 ART4 ASB8 ASCL1 ASCL4 ASIC1 ATF1 ATF7 ATF7IP ATG101 ATN1 ATP23 ATP2A2 ATP2B1 ATP5F1B ATP5MC2 ATP6V0A2 ATXN2 ATXN7L3B AVIL AVPR1A B3GNT4 B4GALNT1 B4GALNT3 BAZ2A BBS10 BCAT1 BCDIN3D BCL2L14 BCL7A BEST3 BHLHE41 BICD1 BICDL1 BIN2 BLOC1S1 BLTP3B BMAL2 BORCS5 BRAP BRI3BP BTG1 C12orf42 C12orf43 C12orf56 C12orf57 C12orf60 C12orf71 C12orf75 C12orf76 C1QL4 C1R C1RL C1S C2CD5 C3AR1 CABP1 CACNA1C CACNA2D4 CACNB3 CALCOCO1 CAMKK2 CAND1 CAPRIN2 CAPS2 CAPZA3 CBX5 CCDC184 CCDC38 CCDC59 CCDC60 CCDC62 CCDC63 CCDC77 CCDC91 CCDC92 CCER1 CCND2 CCNT1 CCT2 CD163 CD163L1 CD27 CD4 CD63 CD69 CD9 CDCA3 CDK17 CDK2 CDK2AP1 CDK4 CDKN1B CELA1 CEP290 CEP83 CERS5 CFAP251 CFAP73 CHD4 CHFR CHPT1 CHST11 CIT CKAP4 CLEC12A CLEC12B CLEC1A CLEC1B CLEC2A CLEC2B CLEC2D CLEC4A CLEC4C CLEC4D CLEC4E CLEC6A CLEC7A CLEC9A CLIP1 CLSTN3 CMAS CMKLR1 CNOT2 CNPY2 CNTN1 COL2A1 COPS7A COPZ1 COQ10A COQ5 CORO1C COX14 COX6A1 COXFA4L2 CPM CPNE8 CPSF6 CRACR2A CRADD CREBL2 CRY1 CS CSAD CSRNP2 CSRP2 CTDSP2 CUX2 CYP27B1 DAO DAZAP2 DBX2 DCD DCN DCP1B DCTN2 DDIT3 DDN DDX11 DDX23 DDX47 DDX51 DDX54 DDX55 DENND5B DENR DEPDC4 DERA DGKA DHH DHX37 DIABLO DIP2B DNAH10 DNAI7 DNAJC14 DNAJC22 DNM1L DPPA3 DPY19L2 DRAM1 DRC10 DRC2 DTX1 DTX3 DUSP16 DUSP6 DYNLL1 DYRK2 DYRK4 E2F7 EEA1 EEF1AKMT3 EID3 EIF2B1 EIF4B ELK3 EMG1 EMP1 ENDOU ENO2 EP400 EPS8 EPYC ERBB3 ERC1 ERGIC2 ERP27 ERP29 ESPL1 ESYT1 ETFBKMT ETFRF1 ETNK1 ETV6 FAABTP FAIM2 FAM186A FAM186B FAM216A FAM222A FAM234B FAM90A1 FAR2 FBRSL1 FBXL14 FBXO21 FBXW8 FERRY3 FGD4 FGD6 FGF23 FGF6 FGFR1OP2 FICD FIGNL2 FKBP11 FKBP4 FMNL3 FOXJ2 FOXM1 FOXN4 FRS2 FZD10 GABARAPL1 GALNT4 GALNT6 GALNT8 GALNT9 GAPDH GARIN6 GAS2L3 GATC GCN1 GDF11 GDF3 GIT2 GLI1 GLIPR1 GLIPR1L1 GLIPR1L2 GLS2 GLT1D1 GLT8D2 GLTP GNB3 GNPTAB GNS GOLGA3 GOLT1B GPD1 GPN3 GPR162 GPR19 GPR84 GPRC5A GPRC5D GRIN2B GRIP1 GSG1 GTF2H3 GTSF1 GUCY2C GXYLT1 GYS2 H1-7 H2AJ H3-5 H4C16 HAL HCAR1 HCAR2 HCAR3 HCFC2 HDAC7 HEBP1 HECTD4 HELB HIGD1C HIP1R HMGA2 HNF1A HNRNPA1 HOXC10 HOXC11 HOXC12 HOXC13 HOXC4 HOXC5 HOXC6 HOXC8 HOXC9 HPD HRK HSD17B6 HSP90B1 HSPB8 HVCN1 IAPP IFFO1 IFNG IFT81 IGF1 IGFBP6 IKBIP IKZF4 IL22 IL23A IL26 IL31 ING4 INHBC INHBE INTS13 IPO8 IQSEC3 IRAG2 IRAK3 IRAK4 ISCU ITFG2 ITGA5 ITGA7 ITGB7 ITPR2 KANSL2 KCNA1 KCNA5 KCNA6 KCNC2 KCNH3 KCNJ8 KCNMB4 KCTD10 KDM2B KDM5A KERA KICS2 KIF21A KIF5A KITLG KLHL42 KLRB1 KLRC1 KLRC2 KLRC3 KLRC4 KLRC4-KLRK1 KLRD1 KLRF1 KLRF2 KLRG1 KLRK1 KMT5A KNTC1 KRAS KRR1 KRT1 KRT18 KRT2 KRT3 KRT4 KRT5 KRT6A KRT6B KRT6C KRT7 KRT71 KRT72 KRT73 KRT74 KRT75 KRT76 KRT77 KRT78 KRT79 KRT8 KRT80 KRT81 KRT82 KRT83 KRT84 KRT85 KRT86 KSR2 LACRT LAG3 LALBA LARP4 LDHB LEMD3 LETMD1 LGR5 LHX5 LIMA1 LIN7A LLPH LMBR1L LMNTD1 LMO3 LPAR5 LPCAT3 LRIG3 LRP1 LRP6 LRRC10 LRRC23 LRRC43 LRRIQ1 LRRK2 LRTM2 LTA4H LTBR LUM LYLDT1 LYZ M6PR MAGOHB MANSC1 MANSC4 MAP1LC3B2 MAP3K12 MAPKAPK5 MBD6 MCRS1 MDM2 MED13L MED21 METAP2 METTL1 METTL25 MFAP5 MGAT4C MGP MGST1 MIP MLEC MLF2 MLXIP MMAB MMP17 MMP19 MON2 MORN3 MPHOSPH9 MRPL42 MRPL51 MRPS35 MSI1 MSRB3 MTERF2 MTRFR MUCL1 MVK MYBPC1 MYF5 MYF6 MYG1 MYL2 MYL6 MYL6B MYO1A MYO1H NAA25 NAB2 NABP2 NACA NANOG NANOGNB NAP1L1 NAV3 NCAPD2 NCKAP1L NCKAP5L NCOR2 NDUFA12 NDUFA9 NECAP1 NEDD1 NELL2 NEMP1 NEUROD4 NFE2 NFYB NINJ2 NOC4L NOP2 NOPCHAP1 NOS1 NPFF NR1H4 NR2C1 NR4A1 NRIP2 NT5DC3 NTF3 NTN4 NTS NUAK1 NUDT4 NUDT4B NUP107 NUP37 NXPH4 OAS1 OAS2 OAS3 OASL OGFOD2 OLR1 OR10A7 OR10AD1 OR10P1 OR6C1 OR6C2 OR6C3 OR6C4 OR6C6 OR6C65 OR6C68 OR6C70 OR6C74 OR6C75 OR6C76 OR8S1 OR9K2 ORAI1 ORMDL2 OS9 OSBPL8 OTOGL OVCH1 P2RX2 P2RX4 P2RX7 P3H3 PA2G4 PAH PAN2 PARP11 PARPBP PAWR PCBP2 PCED1B PDE1B PDE3A PDE6H PDZRN4 PEBP1 PEX5 PFDN5 PFKM PGAM5 PHB2 PHC1 PHETA1 PHLDA1 PIANP PIK3C2G PIP4K2C PITPNM2 PIWIL1 PKP2 PLA2G1B PLBD1 PLBD2 PLCZ1 PLEKHA5 PLEKHG6 PLEKHG7 PLXNC1 PMCH PMEL POC1B POC1B-GALNT4 POLE POLR3B POP5 POU6F1 PPFIA2 PPFIBP1 PPHLN1 PPM1H PPP1CC PPP1R12A PPP1R1A PPTC7 PRB1 PRB2 PRB3 PRB4 PRDM4 PRH1 PRH2 PRICKLE1 PRIM1 PRKAB1 PRKAG1 PRMT8 PRPF40B PRPH PRR13 PRR4 PSMD9 PTGES3 PTHLH PTMS PTPN11 PTPN6 PTPRB PTPRO PTPRQ PTPRR PUS1 PUS7L PWP1 PXMP2 PXN PYM1 PYROXD1 PZP R3HDM2 RAB21 RAB35 RAB3IP RAB5B RACGAP1 RAD51AP1 RAD52 RAD9B RAN RAP1B RAPGEF3 RARG RASAL1 RASSF3 RASSF8 RASSF9 RBM19 RBMS2 RBP5 RDH16 RDH5 RECQL REDIC1 REP15 RERG RERGL RESF1 RFC5 RFLNA RFX4 RHEBL1 RHNO1 RHOF RIC8B RILPL1 RILPL2 RIMBP2 RIMKLB RITA1 RLIG1 RND1 RNF10 RNF34 RNF41 RNFT2 RPAP3 RPH3A RPL41 RPL6 RPLP0 RPS26 RSRC2 RXYLT1 SARNP SART3 SAXO6 SBNO1 SCAF11 SCARB1 SCN8A SCNN1A SCYL2 SDR9C7 SDS SDSL SELPLG SENP1 SETD1B SFSWAP SH2B3 SHMT2 SINHCAF SIRT4 SLC11A2 SLC15A4 SLC15A5 SLC16A7 SLC17A8 SLC25A3 SLC2A13 SLC2A14 SLC2A3 SLC35E3 SLC38A1 SLC38A2 SLC38A4 SLC39A5 SLC41A2 SLC48A1 SLC4A8 SLC5A8 SLC61A1 SLC6A12 SLC6A13 SLC6A15 SLC8B1 SLCO1A2 SLCO1B1 SLCO1B3 SLCO1C1 SMAGP SMARCC2 SMARCD1 SMCO2 SMCO3 SMUG1 SNRNP35 SNRPF SOAT2 SOCS2 SOX5 SP1 SP7 SPATS2 SPIC SPPL3 SPRING1 SPRYD3 SPRYD4 SPSB2 SPX SRGAP1 SRRM4 SRSF9 SSH1 SSPN ST8SIA1 STAB2 STAC3 STAT2 STAT6 STK38L STRAP STX2 STYK1 SUDS3 SUOX SVOP SYCP3 SYT1 SYT10 TAC3 TAFA2 TAMALIN TAOK3 TAPBPL TARBP2 TAS2R10 TAS2R13 TAS2R14 TAS2R19 TAS2R20 TAS2R30 TAS2R31 TAS2R42 TAS2R43 TAS2R46 TAS2R50 TAS2R7 TAS2R8 TAS2R9 TBC1D15 TBC1D30 TBK1 TBX3 TBX5 TCHP TCP11L2 TCTN1 TCTN2 TDG TEAD4 TESC TESPA1 TFCP2 THAP2 TIGAR TIMELESS TM7SF3 TMBIM4 TMBIM6 TMCC3 TMED2 TMEM106C TMEM116 TMEM117 TMEM119 TMEM120B TMEM132B TMEM132C TMEM132D TMEM233 TMEM263 TMEM52B TMPO TMPRSS12 TMT1A TMT1B TMTC1 TMTC2 TMTC3 TNFRSF1A TNS2 TPCN1 TPH2 TPI1 TRAFD1 TRHDE TRIAP1 TROAP TRPV4 TSFM TSPAN11 TSPAN19 TSPAN31 TSPAN8 TSPAN9 TUBA1A TUBA1B TUBA1C TULP3 TWF1 TXNRD1 UBC UBE2N UBE3B ULK1 UNC119B UNG UQCC6 USP15 USP30 USP44 USP5 UTP20 VAMP1 VDR VEZT VPS29 VPS33A VPS37B VSIG10 VWF WASHC3 WASHC4 WBP11 WIF1 WNK1 WNT1 WNT10B WNT5B WSB2 WSCD2 XPOT YAF2 YARS2 YBX3 YEATS4 ZBTB39 ZC3H10 ZC3H11D ZCCHC8 ZCRB1 ZDHHC17 ZFC3H1 ZNF10 ZNF140 ZNF26 ZNF268 ZNF384 ZNF385A ZNF605 ZNF641 ZNF664 ZNF705A ZNF740 ZNF84
